Paper: PMC1560390
Source: Rummagene, which extracts columns of genes from supplementary tables. Genes are given as human symbols even where the study used another organism, and not in the table's order.

Column: 1471-2490-6-19.nxml--Unnamed_0; 1471-2490-6-19.nxml--Variables
Caption: were generated to analyze the diagnostic values of the markers (Figures 1, 2). Table **3**  Areas under the ROC curves (AUC) for MMPs and TIMPs as single markers and for marker combinations in comparison to MMP2 as the single marker with the highest AUCaMMP1MMP2MMP3MMP9TIMP1TIMP2MTC1Ratio of MMP2/TIMP1MMP9 + TIMP1c (mROC combination)MMP9 + TIMP1 + MMP2c (mROC combination)
Genes (7): MMP1, MMP2, MMP3, MMP9, RET, TIMP1, TIMP2
